Gene lists read by software from the paper's tables and supplementary files (Rummagene). Names were converted to human gene symbols, whatever the organism studied; row order is not kept.

Genes (344): CCDC39, SELP, TMOD1, IQGAP2, SEMA4F, SLC6A4, CHP1, GPR146, SCG2, ALPL, TMEM273, SLC31A2, DRP2, CHST1, GABRE, ANXA10, CDC7, PI16, HECW2, KLF4, ARF4, CADM3, DIPK2B, ARHGAP11B, CERK, PPARG, MME, ACP5, CLCN5, CNN1, IFI44L, RENBP, CPT1B, TM7SF2, ACE, C6orf132, RRAGD, SPOCK3, C11orf96, S100A4, GUCY1A1, FCMR, OSR1, ADAMTS14, ETV4, CCDC3, RASGEF1B, RAB17, GPRC5A, ITPRIPL1, MAGED4B, REEP2, NTNG2, H2BC4, MYCN, DAPK2, FIGNL2, CCDC74B, IGFBP1, PRKG2, AQP1, SCX, REPS2, INHBA, LRRC17, LLGL2, APOLD1, FABP4, HR, KAZALD1, TMEFF1, PID1, CCDC169, YBX3, ATP6V0A4, BATF, ZNF367, KIFAP3, CLMN, AKR1C2, SLC22A3, BIRC3, CELF2, TMEM132C, SLC38A6, SMOC1, SSTR1, MAMDC2, CCN5, KSR2, LCNL1, ALDOC, NXPH3, RCN3, CALU, RNASEL, PMAIP1, CEACAM1, FPR3, KCNAB2, JHY, FGF1, IL33R, HSPB6, BTBD2, DTX4, ID4, SLC46A3, KIF26B, IL4I1, PTGDS, NBPF4, CCNA1, PAG1, KCNE4, CCN3, ADGRG6, SLC28A3, PRRG1, DGKI, CRYAB, CCIN, ELN, CXCL16, ADRA2A, FECH, TMEM151A, ADGRG1, FGFR3, SLC16A14, SH3BP1, TFEC, KCNIP3, HRCT1, CA12, PARM1, APOA1, GREB1, DLX3, KIF19, SLC6A15, SSC5D, VTN, CHN2, ASPN, B3GNT7, CRLF3, YBX1, DOK5, PHGDH, NECTIN4, ESCO2, SULT1E1, CLEC1B, CLEC4M, PLPP2, GPC4, IFITM1, PLAU, HSPB2, CDH20, VCAM1, PAPPA2, PRKACB, SLC47A1, PYGM, IER3IP1, EMILIN2, CYP1B1, NCKAP5, TLE2, MYCL, TPPP3, FAP, TNFRSF6B, COL5A3, ERLIN2, ACSS1, SIK1, PCSK1, CYTL1, PLPPR4, ABCA7, GALNT12, MMP2, SCN3A, TPPP, FMOD, PRDM1, INHBB, TNXB, TIMP3, CRIP1, PCDH19, NPAS1, FABP3, BDNF, TUB, LINGO1, BST1, SPACDR, PLCD4, CSF2RB, AEBP1, SERPINA1, GPNMB, LSP1, STRIP2, GPIHBP1, SYT1, NRG1, ABTB3, STAT1, ABCA5, PLXDC1, RSPO3, CPXM2, FAM110B, ARPP21, LRCH2, SCG5, GNS, LRRC4, PLAT, SLC2A9, ADAMTS4, IFNGR1, RNF150, POGLUT3, GPX3, FAM167B, SLC2A14, CLDN14, HAS2, GNG7, TFPI2, CDCP1, COL12A1, KCNJ2, RPL17-C18orf32, MAL2, SLC14A1, AKR1C1, CXCR4, INSYN2B, GPR158, TMEM71, AKAP3, LHFPL5, LGALS9, HELLS, SLC25A23, WNT2B, ADTRP, NAALAD2, PTGES, CHRNE, MMP10, HMOX1, HES4, FSD1L, SLC22A4, CARNS1, RPTN, P2RX1, SGPP1, MRC1, CKB, LAMC2, AQP3, PTPRH, ZHX2, BEX1, MITF, IGFBP5, RIPOR3, RNF112, C1orf21, PCOLCE, IL1B, LENG9, COL4A6, CD248, IL16, KCNN2, CACNG7, NLGN1, KRT14, CPZ, NEBL, DDIT4L, MFAP4, RGS7BP, NALCN, MASP1, APLP1, LUM, CREG2, TNC, COL17A1, SOCS1, CLDN7, TMEM178B, PLA2G4C, CSPG4, AFF2, FHIT, ADAMTS18, HMGN5, RND1, P2RX5, ABCG2, USP53, TLL1, EFCAB13, WNK4, MEST, DTWD2, C5orf46, MYOM3, OLFML2A, KLRG1, COL16A1, SAMD11, NR4A3, ARSI, CCDC8, SYT12, GNB1L, HERPUD2, RAB27B, ST8SIA6, TMEM132B, IFI30, SLC2A3, CPA3, PMCH, CHAC2, P2RY1, KRT19, STC1, TENM3, DLGAP3, STS
Column: 41467_2022_33202_MOESM7_ESM.xlsx-Sheet1-Supplementary_Data_4_List_of_differentially_expressed_genes_from_RNA-seq_analysis_of_human_aortic_VECs
Caption: merged and visualized using UMAP (Fig. 7d). Notably, PPARγ-dependent genes were enriched in VECs (hAV_C**4**)  Supplementary dataset4

Genes (390): HEYL, OLFML2A, KLRG1, SCG5, SLC28A3, FECH, ANGPT1, ASPN, PLPPR4, FSTL3, FOS, USP53, FAXDC2, SCARB1, GJA5, CRIP1, KAZALD1, CCN5, BTBD2, SULT1E1, TPD52L1, ADAMTS6, TMEM217, CXCL8, NAGS, CHN2, MYO7A, RPTN, MFSD6, REPS2, NTRK2, KLF2, CXCL1, NRG1, DNAH11, AEBP1, TCF15, DOK5, RSPO3, TMEM178B, KIF18B, AKR1C2, ROCK2, KIFAP3, GRIN2D, SSTR1, FAM222A, ENPP4, STK32A, INHBB, IL16, ACSS1, PPARG, S100A4, SERPINI1, HAS1, PARD3B, TPPP, EBI3, ADAM22, VCAM1, PLEKHA4, MYCL, LIPH, RIPOR3, TIMP3, HSPB2, KCNF1, KSR2, KCNAB1, CCIN, BIRC3, NNAT, ATP6V0A4, FOSB, GPRC5A, NCKAP5, SYNE1, CRYAB, RNASEL, TLE2, CXCL16, PTPRH, CCNA1, IGF1, MYCN, KIF19, SSH2, APOLD1, KRT14, SH3BGR, POU2F2, IQGAP2, EDNRA, WNT2B, ID4, GREM1, EPS8L1, FGF1, YBX3, PCSK1, FHIT, SYNM, KRT19, ABTB3, SELE, RNF150, RAB6B, SHANK2, HERPUD2, OASL, RNF157, PTGES, VTN, IFNGR1, SLC25A23, IL1B, GPNMB, ARSI, SELP, MARCHF4, ERLIN2, ITPRIPL1, TMEM204, HMOX1, DDIT4L, GREB1, CCBE1, ZNF114, DENND2B, CD248, SLC14A1, ACE, FCMR, CEACAM1, SEMA4F, CHP1, DKK2, PYGM, HECW2, C6orf141, CREG2, LRP2BP, SGK1, INSYN2B, NEURL1B, ZNF273, F3, LGALS9, GNS, TNFRSF6B, GPR146, GCAT, TMEM273, TNFAIP6, LCNL1, C11orf96, FADS1, LY96, EIF3CL, ADAMTS18, KLF4, CFAP58, LSP1, ALPL, REC8, WNK4, SECTM1, ENPP2, CCDC39, C6orf132, DAPK2, WDFY4, SLC22A15, LAMC2, CLIC3, SLC6A15, ADAMTS10, MPND, ZNF385D, MAP6D1, OXCT2, FRMD3, RAB39B, DGKI, SALL2, CUZD1, HAS2, PTGS1, FAM20C, CHST1, HSPB7, FASN, MSC, DHCR24, LRRC4, PCOLCE, BST1, CYP1B1, ARHGAP45, SAMD11, ATP13A2, PMCH, GPIHBP1, CCN3, PTX3, TENM3, CARNS1, CALU, DERPC, PDK4, HSPA12B, CST1, CRLF3, TROAP, FGFR3, KIF2C, SH3BP1, PODN, RAB17, PLK1, SMO, SCG2, C2CD4A, NLRP12, PANX2, PIM2, GIMAP1, GIMAP5, RCAN3, SLC16A14, ANO1, FAM20A, RIPK3, GDF15, FABP3, CERK, CPZ, ELAPOR1, LLGL2, PI16, TPPP3, CYB561, C5orf46, GLRB, CLEC4M, TGFA, RAB38, RGS14, EHD3, PLAU, IGFBP5, DOCK10, CPA3, TMEM229B, CLDN7, SLC6A4, PARM1, KHDRBS3, CKB, COL5A3, PLAT, TIMP1, EPHA7, SEMA3D, KCND1, FAM167B, TMEM151A, ARF4, CADM3, DIPK2B, CXCR4, STEAP2, GPR68, LRATD1, CRTAC1, NPAS1, L1CAM, SORBS1, ALDOC, LYRM9, SLC47A1, ALDH3A1, RASD1, GUCY1B1, FRMD5, ELN, DTX4, DIPK2A, LPAR2, SERPINE1, SERPINA1, NXPH3, SYT12, LENG9, CCDC8, SLC4A3, ETV4, TFEC, RRAD, FMO3, PLA2G4C, ATP1B1, CASZ1, PTGDS, SGPP1, DNAAF11, TMEM88, TNXB, PLEKHB1, GIMAP8, CPXM2, CARMIL2, SFRP4, CXCL2, GJA4, NECTIN4, MASP1, COL4A6, LRRC17, APOBEC3G, PSRC1, GUCY1A1, FLRT2, ANXA3, TNFRSF9, SSC5D, LRRC2, FOXS1, PIF1, SCML2, AKR1C1, THBD, SOCS1, YBX1, SLC2A3, CORO7-PAM16, IFI44L, ECM2, PRRG1, SULT1B1, LUM, SAPCD2, TMEM132C, SACK1D, INHBA, REEP2, ZNF438, LHFPL5, ACE2, ANGPTL4, ST6GALNAC1, BCL2L2-PABPN1, OR7D2, PLXDC1, GDAP1, GALNT12, KREMEN1, SLC22A3, CA12, ADRA2A, TMEM132B, GNG7, STS, CLMN, RGS7BP, CELF2, TMEM100, ANKRD1, ZBTB41, MMP2, CLEC1B, APOA1, NEBL, TNFRSF19, TESMIN, TCIM, HGD, FMOD, KCNE4, PREX2, ACP5, IL33R, ABCC3, TM7SF2, CLDN1, APLP1, CCL2, PRDM8, ADGRG6
Column: 41467_2022_33202_MOESM7_ESM.xlsx-Sheet1-Unnamed_8
Caption: merged and visualized using UMAP (Fig. 7d). Notably, PPARγ-dependent genes were enriched in VECs (hAV_C**4**)  Supplementary dataset4

Paper: PMC9482653
